Paper: PMC13629518
Source: Rummagene, which extracts columns of genes from supplementary tables. Genes are given as human symbols even where the study used another organism, and not in the table's order.

Column: jem_20260870_tables1.docx-0-2010315B03RIK
Genes (18): APEX1, ARNT2, ATF3, BACH2, BATF, BAZ1A, BAZ2B, BCL3, CAVIN1, DBP, DTX1, E2F2, E2F3, EBF1, EBF2, EGR1, EGR2, EPAS1

Column: jem_20260870_tables1.docx-0-HDAC10
Genes (20): HDAC9, HES1, HIC2, HIF1A, HOXD8, ID2, ID3, IKZF3, IRF8, JDP2, KDM6B, KLF11, KLF2, KLF3, KLF4, KLF9, KMT2D, LITAF, MAF, MAFG

Column: jem_20260870_tables1.docx-0-MAGED1
Genes (21): MEF2C, MEIS1, MSX1, MXD1, NELFE, NFIB, NOTCH1, NR4A2, PADI2, PDLIM1, PHF10, PLEK, RBPJ, RUNX2, SMAD1, SNAPC4, SOX18, SSBP2, TCF7, TCF7L1, THRA

Column: jem_20260870_tables2.docx-0-BACH2
Genes (10): BCL3, C2CD2, CCR5, CD83, DDIT4, DTX1, EGR1, EGR2, GRB7, HOXD8

Column: jem_20260870_tables2.docx-0-ID3
Genes (10): IFNGR2, IKZF3, IL6R, KIFAP3, KLF9, KMT2D, LMNA, MRPL45, PDK1, PLEKHA1

Column: jem_20260870_tables2.docx-0-PTRHD1
Genes (8): RASGRP2, RGCC, SFXN2, SKAP2, SNRNP35, TAGAP, TCF7, WARS2
